Paper: PMC8754284
Gene lists read by software from the paper's tables and supplementary files (Rummagene). Names were converted to human gene symbols, whatever the organism studied; row order is not kept.

Column: pone.0250799.s001.xlsx-New_TableS1-Table_S1_Association_results_for_genes_with_p_0_05_in_Exonic_or_Nonsynonymous_RV_analyses_in_the_Discovery_families
Caption: addition to NRXN3, 34 genes showed suggestive association with plaque in the discovery families (**S1 Table**)  Association results for genes with p<0.05 in exonic or nonsynonymous RV analyses in the discovery families.(XLSX)  Click here for additional data file
Genes (40): ACSBG1, ADM, ADPGK, AMPD3, ASCL3, BDKRB1, BTBD7, C11orf58, CCDC88C, CNPY1, DENND2B, DPP6, FAM181A, FANCF, GAS2, HCN4, HTR5A, INSIG1, KCNC1, LMO1, MCTP2, MEX3B, MICAL2, MNX1, MRGPRX1, NOM1, NRDE2, NRXN3, OR10A3, OR10A6, PAXIP1, PKM, PLEKHA7, SCUBE2, STK33, TRIP11, TUB, UNC79, WHAMM, ZSCAN2
